Source: Rummagene, which extracts columns of genes from supplementary tables. Genes are given as human symbols even where the study used another organism, and not in the table's order.

Genes (10): HERC2, IRF4, LYST, NPLOC4, OCA2, SLC24A4, SLC45A2, TYR, TYRP1, UGT1A6
Column: srep43359.nxml--Gene
Caption: and report the amount of genetically explained eye colour variance as measured by R2 (**Table 3**)  Single associations of 12 SNPs previously involved in human eye colour variation with eye colour phenotype measures in the European study population (N = 3,087) controlled for age and sex in R 2 (P-values)OCA2UGT1A6NPLOC4HERC2IRF4TYRSLC24A4LYSTDSCR9SLC45A2TYRP1

Paper: PMC5327401
